Paper: PMC12492945
Gene lists read by software from the paper's tables and supplementary files (Rummagene). Names were converted to human gene symbols, whatever the organism studied; row order is not kept.

Column: 12917_2025_Article_4977.nxml-Table_1-Gene
Genes (6): IL10 IL13 IL4 IL6 RPS5 TNF

Column: 12917_2025_Article_4977.nxml-Table_2-Gene
Genes (6): IL10 IL13 IL4 IL6 SPESP1 TNF
